Paper: PMC7580001 (part 2 of 9)
Gene lists read by software from the paper's tables and supplementary files (Rummagene). Names were converted to human gene symbols, whatever the organism studied; row order is not kept.

Column: 12920_2020_777_MOESM8_ESM.xlsx-IDC_HotNet2_SNV_input-Unnamed_10
Genes (427): ASTN1 HAUS3 THSD7B MYO3A DIAPH1 FYCO1 PARP1 CEBPZ PPARGC1A H3C2 FASTKD2 PTPN5 PCDHB10 OR6Y1 CASP8 ALMS1 NADK2 FANCD2OS OR2J2 IFRD1 HCN1 PRR14 KBTBD8 BAIAP3 APOB DEAF1 AHCTF1 ZNF800 DCTD ITGB6 FRMD3 NOTO TTN POP1 MRPL24 ELMO1 TARS3 MAP2K3 FLII TMEM131 RBM5 WSCD2 CBLB CPSF4 NRP2 BZW1 ABCC8 CHSY3 LCE1E SLC26A9 GABRR3 FAM135B OR14I1 WAC SRD5A1 SCN1A FAP TXNIP NEB GATA2 SELP MYO6 MCM4 LUZP1 GEMIN2 CLTRN CLSPN TREM1 PIWIL1 CENPE NAALADL1 DRC5 PDGFRA SP140 ZNF695 APLNR MYLK WASF2 NEDD9 DRC9 TPR MS4A4A PIK3CA KIF5B IQGAP2 MAP3K4 VIT DIPK1A ATG7 GLRA3 OR4C13 PLXNA4 IL4 AFAP1 PODXL2 CDC5L OR5I1 TMEM178A PEG10 GZMA LNPK ROBO2 MND1 THBS3 USPL1 ITSN2 VWA5B2 DMAP1 TNK2 GSKIP NCAPD3 CNTLN BOC LMBRD2 LPIN1 PCDH12 CRBN ZBTB8B ABI3BP DNAH7 TUT4 CCDC39 KDM2A SCYL2 BCL11A LRBA REV3L MON2 CROCC XKR4 CNTN2 PIKFYVE PHLDB1 GCC2 SCN11A MEX3A UBR5 SLC4A10 KCNA2 TCHH B3GNT2 PTPRQ RNASEH2B FAT1 POM121 COL6A5 MACO1 TAOK2 MUC12 PCDHGB3 NPTN CDC42BPA MAGI2 PI4K2B ETS1 BLTP3A RGS1 PPAN-P2RY11 MECOM UBQLN3 ABCC2 TAS2R5 PPWD1 NBEAL2 USH2A CIMIP6 PPM1L LIAS TMPO PPP4R3B PTPRR WNK1 TACR1 TRIM60 OPN4 PLEKHA6 ZNF622 OR4C5 SLC35B2 C7orf57 VCL H2AC15 HMCN1 OR4D6 ARHGAP24 ZSWIM8 ZNF365 MPEG1 CELSR3 TATDN3 FLG RGPD4 EPHA3 C6orf141 FCRL5 TENM4 IL1RN SOX13 CALML5 PTEN ZNF638 IL18R1 ISL1 KRAS IBSP NDUFB5 STIM1 INPP5D DHX32 AKT1 SCN4A PDCD11 DNAH1 BBX SELENOP SEC24D PCDHGA5 MUC15 MFAP3L MAPRE3 SVIL NVL CLDN22 MYO1B AUP1 GOLGA3 TUBA3D NDUFA10 VEGFA CDH23 ZNF384 PEX14 RPP38 FMN2 CGN TSGA10 SEL1L3 GATA3 MSH6 RUMY3 KCMF1 JMJD1C OBSCN RBM44 KIFC1 OR4N5 CFAP210 SF3B6 PARP15 ARHGAP31 TCEA3 TRIM3 LZTS2 GP1BA ATAD2B TMTC2 LRCH1 CRP RGMB NUTM2B ANKAR NECAP2 IL12B SYNE2 AIP TRPC3 SORCS3 ZNF687 MYO7B OR2L3 KIF2A VPS4A RNF217 WDR17 MAP3K1 PLXNA2 MTO1 CRACD RHO THPO WDR26 HEG1 PHOSPHO2 DNAH12 POGZ PTPRF NRXN2 RAB21 OR5H2 PAPPA2 OR2T27 POM121L2 TCAF2 CFAP65 PUS10 CCDC12 MTRF1L ACTG2 KMT2C SCN3A IPO9 LRP2 FAM86B1 ACAD10 OR9A2 CPNE8 ATP13A3 ATP2B2 HLA-C LHCGR ANK3 SPTA1 AGGF1 NUTM2D SPEN BTNL8 ATP8B2 TANC1 POLQ EP400 ARAP2 GBE1 CDC42BPG AHCYL1 SCLT1 DLG1 LCP2 ACSL6 CLASP2 EPRS1 ERC1 PLXNA1 HIVEP2 LARP4B PKP4 MYOM3 ZCWPW2 TUBA1C PCDH9 PIWIL4 C10orf71 PPAT GPR55 TECTA SH2D4B STK31 PTPN22 FNDC3A LOXL3 NSL1 RAD54L2 GAS2 STOX2 KDF1 ALPK1 CIAO1 MSH5 ARID4B SMC6 TFAP2B SLMAP CDH12 OR6V1 CDKN2AIP TM9SF2 PRG4 CAMSAP2 PCDHB16 SMARCAL1 RUVBL1 EXOC1 TMPRSS4 CTNNA2 ASH1L CFAP251 F2R KAT6B ZRANB1 PRDM9 BLTP1 ENDOU SLC26A4 NCOR2 IPO8 TIGD6 MARK2 SEMA4A PYHIN1 SOS1 MPP7 EFS OPLAH PLCE1 ZFP36L2 ZEB2 RBM15B NAP1L5 CUL7 AP3B1 ADGRA3 HGD LRP1B KYAT3 DNAH8 CYP27B1 SEC24B PCDHGA1 MUC5B EEF1A1 KANK4 SCN7A ABHD2 NBEAL1 NEUROD6 FSIP2 CDHR3 PRKG2 RALY MTIF2 ADGRL3 RIF1 RPS6KC1 SERTAD2 NFKBIZ SCN5A XRCC2 NCOA7

Column: 12920_2020_777_MOESM8_ESM.xlsx-IDC_HotNet2_SNV_input-Unnamed_11
Genes (429): KCTD21 PPP1R2 ZBED2 GBA3 ADGRF5 PLCL2 SLC12A9 PAX6 PASK BCL6 GIMAP7 PLAA WDR43 ADARB2 INO80D NALF1 PRSS35 ZNF641 COL6A3 PDCD11 CYP4X1 SEMA4F UNC13A BSN ARHGAP5 CSMD2 MAP3K6 RAD1 ARID4B TKFC CLHC1 CHST2 RANBP6 HERC6 ANK2 LEKR1 PXK SERPINB9 PCDHGB6 AP3B1 TRABD2A RAD54L2 APOB F13B INO80 OR10R2 DNAH5 SCN11A TLL1 TBC1D8 CNST CFAP44 URB2 USP34 CHRNA1 MATN2 GATA3 TBC1D22B FANCD2OS DMBT1 MANEA MCC SETD2 HECTD3 MYO16 YY1AP1 BDP1 MYO5C TUBGCP5 ANK3 ESR1 DDX51 MUC17 CHIC2 KIF13B PLEKHB2 CLNK UBR4 WDR64 FREM2 ZFTRAF1 RB1CC1 TNP2 FRG1 DIP2B EIF4E1B MSX1 FSHR SIGLEC15 NUP155 ABCC8 MPV17 SLC46A1 CENPK KCTD16 DPP4 VCAN SLC12A7 PDZD2 PLEKHH1 INSRR MED23 TRIM66 CACNA2D1 NDN FLAD1 LRRTM3 APLNR MAML3 PPP1R10 XIRP2 HTR1F ITPKB SEMA6A MUC20 TCTN1 LRRTM4 CSMD1 ZNF705G CRYBG3 LNPK PRUNE2 PDIK1L ODF1 UFL1 RFX4 TFG PLXNA2 SLC22A9 NBEAL1 EXOC6B PIK3CA NDNF ZBTB20 RBM44 ABCC5 TBX3 PRKG2 ZNF687 ZNF501 OR5P2 GPR162 AHDC1 PANK1 ORC3 SLC4A3 TPI1 RNF180 MTFP1 HOXC4 PCDHGA2 TRIM67 HERC2 CENPE ARHGAP12 RBM6 CDC25C GPANK1 CACNA1D NSMCE4A SFXN4 ACTL8 EPHA1 MAP3K1 IL19 DUSP29 ZSWIM8 TTN OR2V2 NEK1 DYSF STAB1 CD1E SUPT16H BLTP1 HSD3B1 OBSCN OGA TMEM9B AP1G2 RBAK FCRL3 TMEM131L UGT2A1 RET SEC24D CADPS BAZ1A SVEP1 ZNF804B CCNG2 BRINP3 ATP10D GPRIN2 FHIP1B MINDY4 FARP2 RPAP2 NCF2 PIK3R1 KMT2C ADAMTS12 SPRTN IFNA21 TBC1D5 SEC13 TNC TMED10 OR2M2 BAP1 HPS6 MAP10 ASPM PLA2G4E CHRNA5 RHOBTB1 COL3A1 CPT2 PLEKHA2 EML4 COA6 DHX9 MUC2 ALG3 MRPL2 RAG2 LYSMD3 IRAK2 SLC35B2 COL27A1 DYTN POLQ HS3ST1 AP4B1 KPNA5 NUP210 CD84 AP1S1 KLF4 SRF MACF1 CAMK2D LRP1B TXNIP FGD5 HLX PTEN ZFYVE16 KLHL23 PLCE1 DST ZNF207 KIAA0319L KRT25 LAMB1 LRIT1 CFAP46 CUL3 EPHB1 GFRA3 FBXL18 TMCC1 ARSB FABP9 RPGRIP1 KCNN3 LRP4 HSF1 ZNF366 AP5B1 PTPRG HLA-DRB1 NUMA1 CREBRF KAT6B LCT TYW1B PRKACB ATG16L1 SMARCAL1 PFKM TOPBP1 SLC15A4 USH2A DCHS2 ERCC3 SLCO1B1 KCNJ12 PRKAG3 PIGR ITSN2 RSBN1 ACSL3 SPEN GHRHR PPP4R3B ADAMTS6 SEMA4C ARL2 UGT1A10 NEBL CAMK4 ADAMTS16 TRIM77 CTCF METTL25B RANBP2 DNAJC2 NFKBIZ SETMAR AKAP7 MARF1 CYLC2 PCDHA1 GIGYF2 GRM5 SLC8B1 SETDB1 PCNX3 ATP2B2 EML6 TMEM71 RPS6KA4 SLC49A4 DOP1A RGS10 SND1 FLNC PPP1R13B TET3 ZEB2 UXS1 CD40LG CD93 NEU4 CCER1 BRD10 PGRMC1 WDFY2 CCNL1 CAD OTOF NUAK1 DNAJB13 SCN9A PCDH10 MUC12 MLH1 CLSTN2 MCTP1 NPR1 NUP205 SPTA1 GPR63 PANX1 ADD3 SFMBT2 CCDC74A NKTR MYB CEP295 NECTIN3 PMS1 SH3BP4 TNIP2 IQSEC1 KCNT2 CLCN6 IRF7 INTS7 PNO1 PTGFRN PLEKHA1 MFHAS1 FAM20C RHD VARS2 NR3C2 POTEJ CBX1 UNC93B1 LRRC4C MAST4 PDZD8 LNX1 TP53 POTEE PYHIN1 DGKI LSG1 HCN4 KLRC1 MUC5B RAD18 FILIP1L NWD2 AGGF1 MAP3K20 OXSM ZIC4 RGS7 KCTD18 NUDT6 SEC31A TASOR2 CMYA5 CD69 RPEL1 SCFD2 WDFY4 MRPS14 CYRIB ELP1 PTPN13 ABLIM1 FMN2 MTERF2 PGBD5 MDN1 AQP12A GPATCH4 CDKN1B FAM120B EXO1 ASTL TRPC1 ARHGAP1 S100A1 COPS7B

Column: 12920_2020_777_MOESM8_ESM.xlsx-IDC_HotNet2_SNV_input-Unnamed_12
Genes (426): CSMD1 ALS2CL IFT57 PATJ MSH6 KCNA1 BRCA2 PCDHA2 WBP1 POC5 OBSCN DNAJB5 GLB1 PRAG1 PLK2 ADNP2 KLHL1 WDR72 TTN ZNF142 IL18R1 KDM4E HLA-B DLST ARHGEF39 RUVBL1 CHD4 ORC2 ATP6V1B1 STEAP2 KCNMA1 CENPK RAD51AP2 SPINK5 DRGX ATP1A4 DGKG SCAND3 CASP6 METTL21C FAM111B COL3A1 FADS2 RPS6KB2 PALD1 BHMT BRD7 TNN FAM13A PGR NR2E1 CEP170 CHSY3 ROBO1 FMN2 GRK6 OR5V1 ADH1C FANCD2 STAT4 SLC25A48 SLC25A27 MR1 ZNF714 MED23 PMS1 CLSPN RTN4 CDHR2 NELFE ATP1B3 USP42 SLC13A1 RPN1 MYRIP AP5B1 WDR46 PSEN2 RHO ITGAV MDGA1 NUP160 RBM19 AHNAK ATXN1 CRP ASPM ZCCHC2 TMCO6 RIMS2 ROPN1 BAAT TBX18 WDR75 GABRP ZNF513 ST14 C6orf62 LHX8 PRP4K ITPRID2 ANO4 QRFP MROH9 ADAM29 NCOR2 SF3B1 GRIA1 ADAM30 EFHC1 ZFP91 UGT1A3 TNIP2 BAZ2B CNGA2 FBXO24 UNC80 FLG DOCK5 SFRP1 VCAN DNAH2 FOXD4 GPR137B C9orf43 CFAP184 STK38L RAPH1 LAG3 FBXW7 SNX17 C2orf81 USH2A CELF2 MUC4 MARCO DNAJC13 PIK3R1 ABHD13 SCN3A ATP2B2 ATRN RBM5 MAP3K5 MORC1 GUSB FLRT2 PIK3CA TIMM21 PDZD2 CCDC172 POGLUT3 TRERF1 CEP85L DDX60L SGCD PCDHA13 PPM1B TNFRSF8 NCKAP5 SELENOI ASCL3 PPP2CB HMGCS1 NPY1R PSMD2 ACVR1 DENND2B COL6A3 CA9 HEYL MUC6 DKK2 FLNB ATAD2 KITLG TRPM8 LRP12 PINK1 GRIN2B FBXO30 MAML3 DNAH12 XIRP2 ANO2 IQSEC1 TPRG1 STMN4 LRP1 SLCO1B3 KLF15 PCDHA3 PHRF1 HPSE OR8H1 CISH IQUB ARHGEF11 CDH3 OR51G2 TLR3 TSC1 CCDC74A FILIP1L MUC12 BUB3 ZDHHC6 GAD1 U2SURP JAML NRG3 OTOF NBEA RALGAPA1 NCOA1 GLRA3 ABCA1 SCD KMT2C FNDC4 CAMK2D GTF2H3 PCDHA8 SAAL1 MAJIN PCNX3 FDFT1 FGD2 PLEKHG1 ELL2 TRMT10A EGFR TRNAU1AP SEMA5A ARHGAP31 PRKDC OR5M3 TBX3 AGO2 DTX2 ARID2 SP7 HPS3 EXOC3 CHML PDGFRB AMOTL2 PLA2G15 NTMT2 PCDHGB2 ATP8B2 C5orf22 LINGO1 BAP1 TLE2 PRDX5 PXDNL ZNF512 SLC26A7 TCHH RHCE ZNF618 TRAK1 CLRN3 SNAP23 CATSPER2 SLC7A14 TRIM64B PROP1 FNDC1 EML6 ADGRV1 TRMT61B ARPP21 PCDH12 NBPF20 NCOA2 SLF2 PIKFYVE NCOR1 SLC35B1 ZFP36L1 COPA ANKRD36 SLC12A7 SP100 PIK3CB IWS1 MST1 USP39 ATR LARP4B CAMSAP3 VILL ACTB WNT7A COX6C LRRN2 SNRK TRAPPC9 HDDC2 STRN3 CARD6 KCNH7 PLCE1 DNMBP EIF4G3 TSHZ3 DDX52 TRPV2 CSMD2 ACVR2A MMP16 EGF CLCNKA OPTN SLIT1 PPIL4 MAP3K1 PDZRN3 NOS1AP LIN9 LRBA PRDM8 CTAGE9 PCDHA5 OR8K3 DAPL1 DDB1 IGFN1 DENND3 PCDHB5 SLC1A6 TTLL3 L1TD1 BAIAP3 PPM1M CD164L2 ANGPT1 TG TACC2 RYR2 ZBTB3 FAT4 MNDA OR11H1 CLEC4C MARK1 NKX2-5 KIF4B KLF10 MYH1 EFR3B NFKBIZ DCST2 LAMC3 ACKR2 TTF2 POLQ PLXNA2 RANBP2 MON1A MIA3 LIPN MXRA5 MSMO1 DHX57 REG1B RNLS ANKHD1 PLOD2 ZNF80 FHL2 TMED10 LCORL ADAMTS2 IGSF9 AFAP1L1 RPS6 CD47 SNX25 TSPAN33 CEP57 ITPR3 SAMD9 MTR UGT3A2 MSH2 SI MYO7A PTPRZ1 HSD17B11 TM9SF3 CAND2 ALPK1 GATA3 PSG1 GUCY1A1 PPP1R15B DNAH6 KIAA0319 SERTAD4 CNTN6 ZFP42 CAPG PGA3 FRMD1 ATG7 ADAMTS17 SETX ZNF454 SLIT2 DPY19L4 TENM2 MYBPHL WWC2 NFXL1 WNK1 ATP1A1 CFAP43 COL14A1 LY9 APBB1 FERMT2 SLC26A4 SMARCA5

Column: 12920_2020_777_MOESM8_ESM.xlsx-IDC_HotNet2_SNV_input-Unnamed_13
Genes (430): MYO6 AKT1 DXO CFAP221 KRAS SVIL ITGA2 KCNK4 DPM1 PDZD2 UST EFHC1 VAC14 PLCG1 RUNX1 UBE4A ALG10 RP1L1 FAM194C SRP72 TADA2B LMCD1 ALMS1 MCOLN1 MTR ATP2B2 A2M NADSYN1 MAP3K12 SCN10A NTRK2 DAXX TTN ITGB4 CCDC82 KRTAP4-11 ZBTB47 PLA2G1B UTP14C ARID4B ARG2 XDH FNIP1 AGT ANKRD37 GPR87 C3orf52 MIGA1 TAF1B NES SLC24A5 SLCO4C1 PIK3CA GLT8D1 KLC3 TTC29 GTPBP2 LSM11 FSIP2 ANK2 ATAD2B CPSF3 ENPP3 RAB29 OSR2 MAP3K1 APC BIRC6 FLG LDB2 KNDC1 HNRNPH1 MUC17 ARAP2 POU2F1 ORC1 RBSN SEC31A MTERF4 ATP4A FGFR4 ATP11A SCN9A KCNN2 ZNF703 VPS54 SNRNP200 KIF21A HLA-DRB1 TBC1D22B PID1 ANKRD11 INTU SP4 FAM117B IFNA14 HSPG2 PPIG AP1S3 H2AC13 STAT2 EFHB DNAJB8 PRCC PRRT3 ZNF207 SNAPC4 DBN1 DDX43 DNAH7 TMEM106B RGL2 ZBTB5 CSMD3 SYNE1 PACC1 TTLL5 HLA-B TMEM44 FGFRL1 BAZ2B RNLS CENPL HGF CNOT10 OR5P2 MSANTD3 SEMA3D POM121 RESP18 CCDC141 NFKB1 RNF182 LTBP3 TCERG1 NCOR1 OGN C11orf24 ANKAR FBN3 PAQR9 POLD3 COL4A5 CCDC175 NEUROD1 MLLT10 ILF3 ABCD2 TBC1D1 NUDT12 URB2 RAD18 DENND2D SGPL1 SLC35A5 SERPINE1 PSTPIP2 SLC25A32 ANLN ZNF525 EPM2AIP1 MGAM PDCL3 CYP20A1 CDC42BPA ATP2B1 PNPLA8 FXR1 DAB2 BBS7 RFX4 HOXA1 MAPKBP1 CD74 SLC12A7 KCNJ12 CAD PLCL2 SNAPC3 REV3L EXOSC9 ZP4 MAP3K5 SPIN1 ARHGAP21 FBXL7 FAM86B1 MEA1 CCDC85A NOTCH4 MTTP POTEF ZNF142 ADGRL4 MROH2B HNRNPU PCDHB5 ZNF558 PDE4DIP HNRNPR PIP5K1C COL19A1 POLE2 PHAX FIGN HNF1A CARD11 CTNND2 PCARE PCSK5 HEXB TOGARAM2 ADAMTSL4 MAP4K5 GRID1 SMYD3 EIF2B1 YARS1 PLEKHF2 CLEC4A MIGA2 OPRD1 NCOR2 CRIM1 MECOM RPS14 FYCO1 SNTG2 OLFML2A PPP1R17 ANKRA2 MRE11 MAP3K13 PPIL4 APBB2 PGBD2 SRCAP PAPPA2 DEFB105A PRODH ADPRH MRPS25 ENTREP3 DUSP19 LYSMD3 CCT6B CCDC167 FIRRM AFDN SLC34A2 TYR QTMAN OR8D1 CHD7 STAG1 SRRT GATA3 STAU2 ACP3 DSP ROCK2 ROBO2 SLC25A38 GMPS PRPF8 PRAMEF2 TRUB1 CCNA2 EOGT NMNAT2 MARK1 CHD1L GOLGB1 PKD1L1 AFF3 LRFN2 NSD2 NECTIN3 GOLPH3 ASIC5 SGO1 RBM20 FOLH1 C1QTNF2 FMO2 ZNF568 RRAGD PTGS1 LIFR RGPD2 NIM1K EPHA5 SLC43A1 LMNTD1 IFITM3 OTOL1 TRIP12 TP53 TTBK1 MICU3 CCT4 RIMS1 BLTP3B MUC4 NUP153 KIF20B DCBLD1 FZD3 CYP26B1 DDX23 FRMPD2 IMPG1 GNE HERC1 PHACTR1 STXBP5L ZEB1 DSE P2RX3 CDYL PCDH1 POLR2J DYTN URM1 UPF2 CFAP69 MPC1 SGK1 UCHL5 RERGL DLC1 FRG1 TNR ALDH1A1 SLC9A2 MUC12 CBFB PCDHA1 EGR3 TNNT3 SLC25A28 H1-5 KLHL23 RBM24 SH3PXD2B CACNA1E CFH PFAS SDK1 SPTAN1 ZBED2 SBNO1 MYL1 TLR4 CENPE ASTN2 NPAS4 DKK4 KMT2C DAG1 ARID1A FER1L6 STAB1 LRP2 ADGRD2 KDM3A WDR19 MAN2A1 GNPTAB TAP1 KIF5C PCDHA13 BTBD17 SLC17A2 GLCCI1 ADGRV1 OR5D13 CACNA1H RNF41 DIAPH1 LCA5 TAS2R10 HYOU1 BTD TRPC7 UBQLN4 TANC1 AGO3 GCKR MUC5B PADI3 CTSB AUP1 FAM8A1 REST SLC6A15 ANKRD35 KNTC1 ZNF565 EPHA7 OR6C76 RRP12 FANCF LOXL3 HEG1 FLNB COQ9 ZFP69B TENM3 FANCC SIDT2 PTCHD3 KPNA1 NR4A2 EMB RGS3 DNAJC13 XPO7 ZFP36L1 CRB1 PEG3 KCNK9 EGFLAM IQCB1 AUTS2 RNPEP NPAS2 SPAG8 LPA PPP4R3B

Column: 12920_2020_777_MOESM8_ESM.xlsx-IDC_HotNet2_SNV_input-Unnamed_14
Genes (433): NXPH1 NIPAL2 BLK FAT4 PIK3CA FOXA1 KCNU1 TTC14 H3C8 ZNF451 ASNSD1 SCN10A P2RY13 MRPS27 RIPK3 RUNX1 ERLEC1 PDE3B NOL8 FSIP2 MMAA NCOA7 USP34 WNK1 ABCA4 DBR1 NPAS4 HSPA9 RSPH10B ASH1L SERAC1 MUC12 TTN TRPM6 ATXN1 SMCHD1 FGA TBATA SMOC2 TEX15 MDN1 USP37 PSTK OR11H6 TSC1 EYA4 OR51E2 OR10G4 WDR43 POTEJ RFX5 RGPD4 POU1F1 MTERF1 NAP1L4 CNN2 OR1J1 RHEBL1 MTREX CUBN FAM184B DMBT1 MYOM3 IAH1 PCMTD2 HECW1 B3GALT4 APBA1 ADAM23 EPC1 U2AF1 UBR5 PCDHGA4 HLA-DRB1 TBC1D32 ZMYND11 PLEKHB2 STAG1 CDCP1 CTCF RFC1 ZNF425 COL25A1 ACSL5 DISC1 LRFN2 UBC PRKCI SULT6B1 TFCP2L1 PAX3 DALRD3 H2BC21 FAT1 ENTR1 WIPI2 ST6GALNAC4 MYCBP2 ANKLE2 LYST CLEC17A BRPF1 PGAP4 HMBOX1 SCN4A CSN3 CDKN3 KDM3B SEMA5A PERP AAK1 CLTC RIMBP2 PRLR HSDL2 MSANTD3 IGHMBP2 WDR82 SCFD2 TYW1B PKHD1L1 USO1 TOP2A DCDC1 SUCO KCNT2 RFTN2 CCDC39 TENM2 PLXNC1 CELA2B MCCC1 UBR7 MORF4L1 GPR55 WDR91 SMAD1 RPN1 DLL1 CD164 APOBR TBC1D8 FBXO40 STK25 SGCD NREP ADCY5 LY86 VCPIP1 MUC17 PSMD14 TKT MX1 SLC4A1 ATP8A1 CSF3R KDM4A MAP3K1 GIMAP8 AADACL2 HS6ST1 CRY2 ZNF608 CPS1 MDC1 SPDEF NRROS USH2A KCNA5 RREB1 OR9K2 DSCAM CYFIP2 NUP153 GRIK2 PCDHAC2 ACACA NIBAN2 PROS1 SERPINI1 CFAP96 ATF2 NES TSPYL1 STAT6 GPALPP1 EDAR PCDHGB7 ITPRID1 SCN11A ABCB8 UBA3 PBRM1 CRACD SETD2 POLR3C CSMD1 PDE1B CLINT1 GAREM2 DYTN PCDHA2 CARD9 ZNF292 MBNL2 STK10 SLC22A14 RBM45 DYNC1H1 FASTKD2 ANKRD36 KRT82 ICAM3 CFAP44 ANKRD6 TET3 PKN1 FLNA AKT1 NXF1 SPTBN1 USP40 OR2T27 TF MAGEE2 MYPN LMOD1 RPS10-NUDT3 CARNS1 FAM131A CFAP91 MAP3K5 RCC2 NEUROD1 LRP2 PHF20L1 DCAF4L1 MYO7A RTTN MCF2L SCN3A EIF4A2 CASR DTWD2 SLC18A1 PTPRU PAPPA2 RGS16 MED23 AGPAT1 RARS1 AASS ADCY10 LRIT1 SOX30 INO80D TATDN2 SYNE1 ACTBL2 ZNF627 OR4A5 H2AC1 C4A ALDH18A1 KRT71 RBP1 DCHS2 EPG5 FBLN5 EIF4G1 FEZF2 SYCP2L SMCR8 ARFGEF1 SENP7 KMT2C TLR8 TIGAR TC2N SLC37A2 FAM107B ATP2B2 ANK1 OR5T3 ITGB8 ATPSCKMT HIVEP1 HHAT TSLIG3A DSG3 AK2 LRIT2 IQGAP3 IL36R THSD7A CCDC172 MDM4 MASP1 TRIM77 NCSTN PRUNE2 CREB3L1 PCDH12 OBSCN C3orf70 TJP1 SERPINC1 CUL7 SPIDR ATG9B CCDC136 ERP29 MSR1 RBM6 CTNND2 CDADC1 PDE6C SASH1 OR5C1 IKBKB PCDHB5 TRIP11 PINX1 ZFHX4 GPC3 ACOXL KIAA0232 BRME1 LPA BCL6B PKD1L1 SLC8A1 COIL EMCN IMPDH2 UBR2 MROH7 CUL9 GRIA1 KIFC1 PTPN13 KNTC1 PKNOX2 HEATR3 PCDHB6 PARD3 CACNA1E TP53 DCLRE1C ARAP2 TOPBP1 MDFIC SELPLG PLEKHH2 ELAC2 RNF41 TAF1L RIMS2 MAP10 CTAGE6 NIN TMEM9 OR2T2 OR5T2 MAML3 CASS4 MAPRE3 EPPK1 HLA-DPB1 PCDHGB6 SETD1B GPX2 BNC1 STAC CD55 SERINC5 FLI1 ARHGAP29 WDR35 TGM4 SLC2A12 DSE CHD4 PLEKHG4B RAD54B MRPS31 DAO ALPI PTTG1 ADAMTS2 MET GTF2I NEFM MUC5B AGO1 PAXIP1 PRKCQ SEMA4G ABCG2 TSPAN12 RTN4 DBN1 DNAH6 ATM ENPEP RCOR2 GJB2 AFDN MEGF9 TSPOAP1 ZNF90 SRRM1 RETSAT ITGA3 LONRF2 RABL6 COL27A1 REV1 MUC4 AMER3 MAPKAP1 SLC22A16 VRTN WDCP ATP10B DAP3 ERVMER34-1 RRP12 TTBK1 ATP6V1B2 PRKX CBL B4GALT7

Column: 12920_2020_777_MOESM8_ESM.xlsx-IDC_HotNet2_SNV_input-Unnamed_15
Genes (430): ARHGEF9 NRXN2 SYNJ2 PTPRJ TNS1 CEP350 ZNF384 AVPR1B SMARCD3 SPINK13 HOXD8 SPARCL1 N4BP2 FAT3 GPS2 TJP1 PRKD2 CLCN2 PAF1 TRIM60 IRGC NKTR SYVN1 CNGA1 IL27RA RAB1A RFC1 PCNX2 ADRA2B SEMA4F KIAA0408 FERD3L NUDT1 TAS2R13 SAXO5 ACTR3B EZH2 SLC20A1 ARHGAP35 TREML1 NOC3L TTN UBE3B SHROOM4 RHOBTB2 OCIAD1 PKD1L1 ERMARD HRG SLC9A5 BTBD19 ALDH1B1 FDPS TRPC7 CD151 PDCD6 CEP170 TTC7B DBN1 CFH DDX20 UBR4 SH3D19 TENM2 DZIP1L MAGEA12 CELSR3 F5 DHX32 PSMD1 RGS7 CHD1L CSGALNACT1 NQO1 WSB2 HIVEP1 H1-6 NR6A1 ERICH6B RGPD3 FBXO25 GET4 PPL RUNX1T1 PRPF39 MASTL DDR2 PDIA5 IQSEC1 CENPE NEUROD1 MRGPRX4 OR6K3 ABL1 ZNF621 ATP6V1B1 ATM MYO18B PCDHA5 C6orf15 DSP POLR2H CDKL2 MXRA5 RPUSD4 TP53 EHHADH OR5AU1 ADCY5 ACADSB UBP1 BCL6B KCNB2 VANGL2 TAS2R43 BABAM2 TTC4 ACADL MACF1 MEIOC ZNF654 NPLOC4 RIMS2 AREL1 CASR PLEKHG1 CATSPERT NDUFB9 OR2T35 GNL3 ELFN2 PCDHGB6 OAS2 TOGARAM1 ABCA4 PPHLN1 WIF1 HHLA2 ZNF804B UBC ASIC5 EZR TMEM81 FLNA PKHD1 CUBN TSHR MMD PI16 NOMO1 TMED2 CDKL4 CRYGC ACY1 HAUS6 SDC3 KIFC1 METTL27 PI15 B2M TNFAIP3 ATP2B4 PLA2R1 DLG5 BOC SNIP1 DCHS2 KANSL3 MUC17 CREBZF SEC14L5 TEX15 OR6B1 FBN3 HSD17B4 ASXL3 XIRP2 STOX2 OR52N2 CCDC69 ESRRG SELENOT OR2T34 MUC12 DNMT1 NLRP10 GAR1 REV3L NUP107 ZC3H18 CNTN2 EGFR RP1 ADAM19 MMP15 ANKAR FBXL6 ZNF425 OR2G3 PLXNA4 PCDH18 ZNF501 RETSAT ADGRL3 EPB41L5 SPAG8 ECPAS FAM120A KLHL4 FNDC4 SLFN14 TGS1 NF1 RUNX1 SLC9C1 FNBP1 MMD2 HERC4 AKAP9 ICE1 KDM3A ABCB11 LTBP2 POU6F2 PLEKHM2 CEP57 PEX7 ZNF514 STAM2 C1R PLEC CFAP44 BRD10 HLA-DRB1 CES5A BCL2L11 LGR6 ITGA1 SSUH2 TEDC1 VPS4B PCLO MZT2B CNTN6 AKT1 DNHD1 LRP6 POM121 TCOF1 ETV5 DLX5 SLC52A2 ADAM12 FAM149A TSR2 DUSP7 DDX41 FBN2 BCS1L EPHB6 EVI5L ZNF486 NOD1 DCAF8L2 ZFHX4 SCN9A DNAH7 DYSF DLX6 UNC80 WDFY3 AFF1 CACUL1 VPS41 NUP160 ITPRID1 PLEKHM3 KDM2A ZPLD1 PCDHA2 CCDC185 MGAT4B SACS SFXN5 PAQR8 MYO7B ATOH1 ANK1 DNAH17 KAT6B TNFRSF21 RESP18 PLXNA1 MON1A HEG1 TBP CFB RPN1 KIF13B FLRT2 GRID2 MBD5 CCDC88A PDHX PLD1 STAC AQR INSR DHX30 FAM171B KMT2C NCKIPSD ABHD16A IQCK FSCN1 RABL6 NUP155 ABLIM3 PGAP4 DPYS CDCP1 ZC3HAV1 HLA-DRB5 RXRB GRHL3 ABCF3 TMEM167A CNBD1 IQCF1 CDKN1B ZNF12 MTO1 TLN1 NR4A3 ACOT4 RB1 CD300LG CBFB LRRC70 ZBTB49 RAD17 CNTNAP3B TRMT10C EIF3B CRAMP1 FGFR2 ZFP37 STK35 CDHR3 REST DCC FAM120B ADAM15 SLC37A4 NLGN1 NRG1 FRAS1 ZFAND4 COLEC10 MATCAP2 HPS3 UFL1 TRRAP DAPK1 MSTN CNP ERBIN MYH13 MUC4 YIPF7 ACTBL2 ANKRD17 GPKOW ENPP2 SRRM1 BRINP2 ACLY RBM5 ALDH18A1 JPH1 ACO1 SORBS1 USP38 SLC2A9 ATRAID MAP3K1 PTPRZ1 FAP EYS CSPG5 NCOR2 RPS5 TLE1 HTR3D KCTD7 CHST2 SHPRH APLNR CD1E KIAA0232 PTK7 ZDHHC22 EEF1B2 C5orf52 APOBEC2 MED23 NELL1 TEKT2 ABCA2 FRG1 LYSMD3 UBAP1L PDXDC1 HIPK3 GTF3C1 KIF27 SRGAP1 SNCAIP TSNARE1 IQCH PCDHGA2 DIP2A MYO10 LCTL SIN3B GATA3 KIF6 REPIN1 TMEM151B SYNE1

Column: 12920_2020_777_MOESM8_ESM.xlsx-IDC_HotNet2_SNV_input-Unnamed_16
Genes (421): RHAG ERBB4 SYT11 PIWIL2 ABCB1 ZNF732 CRLF1 WDPCP TRPS1 DTX4 CACNA1A TXNDC11 MED15 OR8A1 AHSA1 TP53 HLA-DRB1 DDR1 DLK1 NKX2-8 NEB MAST4 DNER RP1 MYRIP SAMD4A UGGT2 GLT8D1 ZBTB11 RUNX1T1 SLC6A7 STAP1 ATP13A4 UBR4 SLC47A2 DLC1 ABCA12 CLDN16 N4BP2 HSD11B2 GOLGA5 C6orf118 FBN3 HIVEP1 PDZD4 CHSY3 FAM124B TMC4 INPP5B BSDC1 PARP9 MAP3K1 BZW1 IRX4 SMC6 POLA1 MYT1L ZNF716 CUL9 UNC13C CA2 SYBU NEDD4L DCHS2 GRID2IP TMEM132C PARS2 CEP19 DZIP1L PPT2 SPMIP2 TBCK AK9 FCGRT SNX25 MSH6 ELMOD1 PTPRG POU2F1 CUL7 IL36R ATM ALDOB AHNAK QRICH1 RPS6KA2 GNL3L HECW1 ZBTB22 LPCAT4 ULBP2 BOD1L1 NSUN3 NIPAL4 HIC2 EPS8L2 TARS2 HSD3B2 LARP1 PLXNA2 DSG3 PRKDC SOBP ADGRL3 ADTRP ADAMTS19 OR2L8 OR4C16 EMD ITPR1 KIFC1 AVL9 DNAH17 SEMA3C GRHL2 CIMIP2A COL25A1 TYW1B CLIP2 BLTP1 TFAP2B HPSE FAM131B ACKR5 ZAN CAMKK2 SHCBP1L PDE4A FARP2 CARMIL3 PIK3CA ANKRD12 KLHL3 HLA-B FBLN2 AKT1 FGD3 BCHE SMARCA2 PZP ARHGEF3 CCDC170 EML4 EEA1 SATB1 TULP4 ICE2 SPATA31H1 CMTR1 CELSR3 ARID4B OR4C15 POLR2J ROCK2 TENM4 SLIT1 TRIM58 NR1D1 MN1 ZNF717 SRRM1 GPC5 SLC22A9 CCNL1 DENND1B GNAI1 MED23 TCAIM TFAP2A EYS MAP2K4 SPTB GJA1 SPEN TRIM42 SLC22A3 PIK3R1 TTN RABGAP1 PRR27 POM121L2 DNAH2 FN1 PLCB3 TBC1D32 ZFHX4 FMC1-LUC7L2 GOLIM4 ADCY7 GSE1 XPNPEP2 ZNF532 NFASC ELP4 OR11L1 MTX2 DSP FBXL17 U2AF2 LGALS9 MAP3K4 ALKBH2 ROR2 CFAP65 PDE6A RBBP6 IGSF10 MAST1 CTCF CPNE4 PHACTR3 TAS2R16 XIRP2 CCNP AMBRA1 VPS13B HDAC9 KLHL6 TPMT KCNB2 RTN4IP1 INHA COL7A1 UNC5D SCN1A LAMB4 RNF123 PIKFYVE FOXA1 MAP7D1 TMEM115 SNX13 DCAF8L1 AKAP9 CASP8 PCNX2 TRPV5 ELP1 CACNB1 TRPA1 ARHGAP15 DUSP10 GIMAP4 ALMS1 NPAP1 HSPA8 COL11A2 SLC6A18 NPY1R ZBED11 ARHGAP31 SARDH NVL CTNNAL1 SRL NAA50 CTNNA2 WDR33 OBP2B PODN TEX15 BTNL3 RAPGEF6 PDE8B CLDN18 ELMO1 PRR11 NEBL GRIA2 KPNA5 CHIC2 MADD CCDC17 MUC12 MUC4 XKR4 SERINC2 RBM27 SEC16A TNS1 ANK3 MEOX2 SERPINF1 H2AC7 DMRT3 VPS18 SNUPN HGF IGSF9 STXBP3 KPNA7 ZNF445 TAF1B KMT2C TIMM44 CPLANE1 EXOC7 USO1 ZNF12 PLEC ZFPM2 ANO2 CELA1 CDCA2 CUL1 CEP131 NPAT TFAP4 ACOT4 PRPF8 PLAU COPG1 ARRDC3 PCDHGB7 HSF1 ERV3-1 ZNF28 CEP135 VCPIP1 PDZD2 CTNND2 PPP1R3A MUC17 AMPH ALS2 SRSF3 ABCA5 MCC TTLL8 ITIH1 COQ5 CDH9 HIP1 CCL4L2 RBM44 CNPY3 PCDHA5 PHACTR2 EIF4ENIF1 FAM178B PIGW TRPC6 PROM1 PSIP1 XPO7 SYT16 ANKRD36C CAMK2D SETD5 SLC38A8 UBA5 F5 CYTH4 RUNX1 CILP ZMYM3 NCOR2 MPDU1 RABL6 CSMD3 MYH7 MUC5B TMEM163 KIF1C GANC TCP11 SPEF2 SSNA1 DDR2 OR4C5 MAGEE2 TMEM131 MGA ARF3 FILIP1 ADGRB1 COBLL1 PPP1R26 OR10P1 KLF15 ABL2 OR51E1 QSER1 FKBP7 MYCBP2 GABRB2 NOAZFP TMEM132D DDO SLC17A3 MCM7 BAZ1B SPEM2 FSIP2 SLC1A3 ZSCAN21 INHBB DNAH11 POLG RARA PAPSS1 NPTX2 SSR1 ANXA8L1 EVPL GALNT7 SLC30A5 MMS22L ZNF106 USF3 COL6A3 CLINT1 LTV1 TG KIF26B SRMS DSEL RAB1B KCNA6 STN1 GPR161

Column: 12920_2020_777_MOESM8_ESM.xlsx-IDC_HotNet2_SNV_input-Unnamed_17
Genes (423): ZNF658 KIFC3 PPIE SPATA31D1 FAM114A2 CACNB3 GIGYF2 PCDHB13 POPDC2 KCNQ3 BCL6B MICAL3 BACH1 UBR4 IL18 FREM3 EPB41L2 UBASH3A PDE4D CCDC50 ATP10B PHIP NFASC YJU2 TLR4 ZNF76 SMO TMEFF2 SYNE1 NR3C1 GPC5 PCDHB8 MUC5B DPYSL4 NETO1 FOXD4L3 AKAP8L CLCF1 MMP13 PPP1R26 CDH18 NCOR2 GIMAP8 BAZ2B VWA7 PKNOX2 MEF2A SLC39A14 CCND3 TEX55 UBL3 RBM5 ANK1 COL9A1 ACCSL NMUR1 CADM2 LTBP1 COL14A1 PHF21B U2AF2 CYSLTR2 SKIDA1 NBAS PHKB USP42 PRKACA CACTIN CLU FZD6 BCORL1 ZNF598 ANXA3 MAPK6 ECRG4 LRRC72 TMEM132B ASB15 TIPIN DNAH10 CEP350 NSA2 ZNF587 MIS18BP1 ASIC2 FANCD2 ABCC11 PSD4 ZAN PPRC1 TRIO TRPS1 SOX11 ZBTB17 GARIN3 HERC5 PDE4DIP SETD2 WDR46 ARL9 DNAH7 ZC3H7A ZKSCAN2 STOML1 FMC1-LUC7L2 ROBO1 DRD5 NUP42 HLA-A COL6A3 RELN ADGRA3 FSTL4 RNF6 PPFIA1 CYP3A7 DAB1 CFAP44 CCDC110 UGGT2 MAPKBP1 KMT2C WFIKKN1 CLPX SF3B2 MED12 SRPX2 YTHDC1 EPB41L1 PHKG1 SETX GPRIN2 PAK6 HNRNPA1 C2CD2L ITGB1 MYF6 SGCZ ROCK2 C6orf89 ACTL6B CHD4 PBX4 VNN2 ANO5 CDH12 GALNTL6 ZNF804B PCDHGA7 KIF14 XRN1 GTF2IRD2 PCLO ROS1 OBSCN TSEN2 APEH PRIMPOL CD4 SLC38A10 ZIC1 HNRNPA0 HERC2 TTN MTHFD1L ZFR VEZT CNDP1 GASK1A SH2D4A ABCA1 HEATR1 BOD1L1 TLL1 LRP2 EYS INHBA PDE1C ZDBF2 ODF2 RIF1 PFKFB4 SYT12 ARHGEF15 TPCN1 TULP2 DNAH12 ATP11A MICU3 SMPD1 UNC45B TUBG1 VPS13C USP40 MAP3K1 CPLANE1 FAM169A COL6A6 PPARD TRIM56 LDHD ADAMTS6 KIF15 IL11RA PCDHA1 MAST2 SYCP2L CYFIP1 UBR3 KIF27 TRANK1 S100A7A NEURL4 RBM12B KIF1A ORC2 WDR13 GABRA1 IL7R IL12RB1 AARS2 AMHR2 RTN2 CRNKL1 KCTD7 GUK1 ZNF732 ZBTB22 TKT NHSL3 ABL2 RP2 IPCEF1 CACNA1E AKT1 HRCT1 CYP4F2 PTEN FAM90A1 PCM1 ARHGEF7 PNKD JARID2 PHLPP2 IFI16 ASXL2 FMO4 FRAS1 ZFPM2 FBXO7 SLC22A10 ATN1 WDR17 TTC29 KLHL38 PIGO TYW1B COL17A1 PTCH1 UEVLD ZNF554 AFF2 GPATCH3 FBXL2 POLR1A PLA2G4A CTNNAL1 MYRIP DGAT2 INHBE PLXNA4 OSMR TNRC6B ZNF518B NID2 MMP16 GATA3 PRKCB HSPA5 BLVRA YIF1A CTTNBP2 WTAP CCNI TRPM1 STAB1 FAM3C ASPM MAP3K13 ARHGAP35 THSD7B OR2T2 SEMA4D UNCX DDX17 MAN2A1 MMP27 ELP5 ZSCAN12 HADH AFDN ZNF814 MGAM BRCA1 MBTD1 KCNK9 TEX15 RGS3 GRB10 RPS6KA2 THRAP3 KLF15 SANBR SEMA3A DOP1A SELL SPEF2 CTTNBP2NL ABCC5 FLNB CEP78 FOXN3 ATXN1 SUCLA2 EIF2B2 CHLSN ATP10D GJB4 HDX CEP250 HDAC8 CCDC13 TMC2 VCAN SUPT5H DNAH6 SENP5 KCNK5 SEC13 ILKAP DCLK1 GSE1 LRFN2 TNXB EEFSEC TMEM174 UNC5D MAP3K4 SUPT6H GUCY2C PIK3CG IL36R EXT1 PCSK5 DSG1 DOCK10 RHBDF2 CYBRD1 NCEH1 FHL3 KCNH2 WDR6 RP1L1 SLC27A4 PLA2R1 CLOCK MUC2 ZC3H12B ZFP91 PPT2 TMEM89 FAM135B NPC1L1 TRIM39 RNF14 KLRG2 RANBP2 CHST9 RBM39 MMAA EIF4G1 XPO1 ANPEP LMNB1 PIK3CA HOXA1 SLC27A5 TMCC1 FBXW7 RB1CC1 SLC16A6 CHAF1A ARFGEF3 CUL9 ABI3BP CLYBL SFMBT1 PRRT3 SRSF3 CDH9 CTSV SLC6A7 ITPR2 HFE POM121 ATM GRIN2D TNC BEST1 SLC5A5 MUC12 PIK3CB TMEM200A WDR64 TMEM63A FLI1 LRTM3 TAF1B APOB GOLGA2 MSLN BACH2 DMD

Column: 12920_2020_777_MOESM8_ESM.xlsx-IDC_HotNet2_SNV_input-Unnamed_18
Genes (417): EIF4A2 UNC45A STUB1 PCDH19 TMPRSS2 KLKB1 CAPN14 B3GNT3 DLGAP2 WRN SACM1L LARP7 KIF16B BRD10 CBS PCNX2 CIMIP5 NMRK2 SLC15A4 MELK SOX14 THBS4 KCTD19 FARP2 TNPO1 MATN2 ABCA13 SLC17A5 GIGYF1 FRMD4B VSTM2B DYRK2 PCDHB8 SLC23A3 ZNF687 TNKS BEST1 GFPT2 SMCHD1 DGKG ICA1 CEP350 FBXW7 VCAN SREK1 KMT5A DNAH1 LAMB4 OVGP1 TNS2 UBR4 ZC3H13 OR13C8 AP4M1 ELOA AHCTF1 MEF2A PCNX1 ARMH1 DHRS2 OPLAH TRAFD1 SLC39A4 DOK3 RLF FAM114A2 PTCRA ABCC5 FYB1 LARS2 LOXL1 ITSN2 CNKSR2 MEGF8 SERPING1 F13A1 AOPEP REST ZNF772 GATA4 ARRB2 ME3 CSMD3 OBP2B ATN1 NUDT11 MEN1 PCNT ATP10A CNPY3 GOLGA8A RBMXL3 MRPL11 PAPSS1 SMURF1 FLOT1 TP53 ANXA11 PIGS POLR2A RAB3C TPTE2 SLC4A2 PIGG FRMPD4 ALG12 SLC24A4 AK7 SDK1 SMPDL3A HCFC1 CALN1 PRB2 DOCK11 KLHL5 ZFHX4 ZNF623 AMER3 FBXO33 MAMDC4 PIGA COMMD5 MED15 OR2T8 MYOF ZSCAN2 HGF FAN1 EXD1 GNL2 CCDC150 CBR1 SLC2A2 FMN1 LIPH PDE12 TFAP2B NOTCH2 AASDHPPT PDE1C REXO2 RUBCN TLN1 CNTFR SELENOP GDPGP1 IL17RB TMEM132C KHDRBS3 MAP3K4 FOXP1 PPIP5K1 LAMA2 TMEM171 TECTA DOCK7 ZNF614 TNIP3 DDB1 TTC39A AKAP9 POLQ APOBR CDC20B ENTHD1 DYNC2I1 POLI CDC42BPG NEMF PLXND1 TXNDC11 LRIG3 CCDC136 DOCK3 TAFA5 MAML1 IL37 HRNR CA2 AZI2 GAA SBF1 ADGRF1 ASXL2 COL1A1 POU4F3 TTN NRAP MAPK8IP3 PCDHB7 NFKB1 HOXD11 GJB4 ACTG1 PLXNA3 NEK10 GUCA1A OR2D2 ABHD11 USP36 CDKAL1 DAB2IP PIK3R1 MINAR1 GTF2I VPS13B FAM133B IQCF1 RNF123 GALNT3 SLC6A1 EN1 N4BP2L2 OR5H2 CTCF UGT2B28 NOTCH3 SPAG11B VSTM4 NAMPT TOB1 RESF1 GOLGA6L1 LARP4B ANXA13 RIT2 RB1 COL4A2 MELTF ACLY BACH2 NBPF12 GRHL2 RGS4 ADGRA3 MAP2K4 XAB2 DIP2A ZFAND4 HIPK2 GRIK5 CYB5R4 ADGRV1 BAZ1B BCL2L11 VPS28 IPO4 ESYT1 NRP2 EI24 RICTOR PITPNM1 COL15A1 HOXA2 PPAN INPP4B ALG1 ADAMTS19 HYAL3 ZFHX3 ARL4A PLA2G4A CDH6 COL22A1 CENPB KCNH2 SEMA5A HSP90AA1 UBAP2 TMEM131 CHRM2 MCAM PGCKA1 SORBS1 IGDCC4 VPS39 ATP10B SMG7 MYO6 PRRC2B ASNSD1 PROS1 EML5 OXNAD1 FAM193B CRYBG3 SMC4 ANK3 FMN2 THADA MUC20 RDH16 KMT2C IL5RA HECTD4 KIF13A FAM171A1 MEIS1 ZNF384 KLHL41 ACOT2 IP6K3 ATOSB ADGRG7 COXFA4 TNRC18 KL GCNT4 CEP128 PDZRN4 AADAC MYO1G CBFB HSPA1L ZNF300 SPEG PJA2 RGPD2 PKP1 PTPRD ARHGEF7 H4C4 MTMR12 RABIF ANK1 OR5K3 SCN2A ZDHHC6 MAP3K1 CDKN2AIP ZC3H4 OLFML2A PREX2 DNAH7 AQP11 DARS1 SARM1 SMARCA2 SUPT5H AGPAT4 SLC4A11 CD9 POTEM CMKLR2 RSBN1L QTRT2 PPRC1 RIDA EIF4G1 GOLGB1 TRIM38 PKD1L2 GMPR2 CHD8 CPLANE1 UNC5D CHSY3 FERMT2 STRN ATAT1 PHIP PTGIS ZCCHC7 BDH1 STAB2 SVEP1 NDUFA9 SMTNL2 SMAD9 EXTL3 F8 ACP3 MUC12 BRINP3 ZNF668 TSNARE1 OBSCN ROS1 SDK2 ZNF680 DPYSL3 GPI STRA8 NOCT CTSV SLC4A5 C3AR1 SNX25 PCDHAC1 MAP3K6 ZNF354C RGS8 GASK1A RELN TNS1 TENM3 PTPN7 UBR2 CCDC80 ABI3BP CHD7 RPUSD2 NPR1 KCNB2 DRC7 PARP4 CTNNB1 KLF7 OSMR ZNF843 RUFY3 CD14 HIP1 OSBPL1A BAG6 PNRC1 RAB28

Column: 12920_2020_777_MOESM8_ESM.xlsx-IDC_HotNet2_SNV_input-Unnamed_19
Genes (410): PEAK1 ARRDC4 CYP2U1 AHCTF1 KLHL5 COL7A1 SARM1 XPNPEP3 PLBD2 CCNG2 BLOC1S6 MAPDA PSG8 TRRAP PARP12 SDK2 TRDN CENPE LY75 SPRYD4 C9orf43 C3orf49 CYSLTR2 MOCOS STK32A NT5E VPS13A ZBBX IGDCC3 GABRG1 SPTAN1 UNC80 SH3KBP1 PRUNE2 FBXW7 MYH14 METTL21A ACLY CDH1 IARS1 UBR3 ASPHD2 PGM5 SATB2 CSMD1 PNPLA8 RB1CC1 DHX30 RYR2 NHSL2 SNRNP200 CACNA1A KIRREL1 MTA3 NUMBL USP7 CYP11B2 RINT1 SAPCD2 ACTA2 APTX C14orf39 CHD9 PLLP PSMC6 MCC OR4K5 PLEC GRXCR2 FGL2 NSD2 GNB2 AMOTL1 ADAMTS16 DIPK1C TUBB2B EIF4ENIF1 MAGI1 TMEM39A TSBP1 FANCD2OS FLNB ZNF385C ANKRD36C SAMD4A CTNNA1 TP53 H2AC16 RARG ZNF366 CLCN3 MYO1E NPHP1 IFT140 PARP14 TTC7A HLA-DRB1 NR5A2 OR2A42 CDCA8 PLEKHG2 PLS1 BCOR LRRN3 METAP1D OTUB1 LCA5 ADAMTSL3 SNX10 DENND4A RICTOR SETD2 PCDHB12 TNFRSF11B ASIC4 THSD7B BAG6 DCAF4L2 DAB2 ADRA1B RABEP1 PEX7 CREBBP ADCYAP1R1 KRT39 FASTK ATP6V1A ADCK5 PTPRK ZFYVE26 CNTLN TMBIM4 IFT122 RGS3 FKBP15 MUC12 TTN LRRN2 TAS2R43 TTK CD96 ANK3 ADH1C INPP4A HSD17B13 SPTBN2 NAV1 ASXL3 UBE3D F8 ATN1 FASTKD1 GREB1 CAP1 DCHS2 BCL6B NR5A1 MNT COL19A1 VPS33B ZNF705D SLC49A4 ZNF717 DPY19L2 POU6F2 GATA3 PCDHA2 TBX3 SCN8A LHX5 FRMPD2 KIR2DL1 PSMD11 ZNF749 IGSF9B RXRA IPO13 ADGRB3 CTSS KIF13A SNAP91 TAT LUC7L3 KRT28 NALCN FLNC PFKL ZGRF1 KCNK13 ARPP21 ZKSCAN7 NSMF PAPPA SEC61A1 NANOGNB A2M GEMIN5 TEP1 MINK1 DISP2 OR51F2 KDM5A KMT2C PPP6R3 SYT5 PTPRC EMC1 LRRC8C CDC42EP1 NCOA3 ABCF3 RMDN2 ITPR2 RHBDF1 AFP MKRN3 AKAP9 CMYA5 HEATR1 OR9A2 CHRNA3 ZBTB9 SERINC1 EIF2B5 DOCK8 HECTD4 ZFP90 ENPP4 UBA6 LDB2 ANKRD33 DMXL2 MSH3 CACNA1B SLC19A1 SMARCD3 HLA-C PDE4D ABCB1 DENND6A ZNF234 ACTN4 MROH2B KYNU HIP1R MUC16 SLC35G3 CDHR4 KIF6 MYOM3 ATP2A1 WASHC4 CYLD DDX60 PIK3C3 DCUN1D4 MAP3K4 PLIN1 MED13L SCN1A C2orf42 FANCM SLC60A2 FRG1 KCNK1 HUWE1 OR2V1 DEPDC5 GLB1L3 PLCG1 COL6A6 HAUS8 MAP1A RYR3 TBC1D31 CYP4F11 PCDHGA12 TMEM151B GPR156 PTPN12 HADH RPS8 TOPAZ1 SLC1A6 GALNT18 EEF1A1 PCDH18 SGK3 KRTAP23-1 INTS6 CKMT2 NNT TMPRSS11D DIO2 NFE2L3 CPLANE1 ISM2 KIAA0232 RELN CCPG1 SLC36A1 ATG16L1 KIF21B DPAGT1 CNTNAP5 GIMAP8 RNF128 ABCA12 DEFA4 TCF19 COG3 TAS2R16 AOX1 RSPH3 ZNF250 WDR33 CADPS FOXA1 NPAP1 USP31 MYOT USP20 PKHD1L1 SPHKAP PCDHB7 GRM3 ATAD2 CEL TRMT9B ROBO2 RPL3L CUL9 FREM3 EHBP1L1 RAD21 ROBO3 DNTT ODF2 AKR1B1 CPN1 VILL CDH24 ZFYVE19 ORMDL3 MUC20 SLX4 ANKRD13A SCYL3 TRIP12 IGF2R GLI3 PCDHA5 ZBTB8A RB1 HPS4 PPIP5K2 ZBTB38 UGDH TNS3 RBL1 NUCLEOLIN USF3 ZNF740 UGT1A8 NBEAL2 LRRTM3 BAP1 BORA COG5 MED12 RUVBL1 GOLGA3 SYNE1 CNGA4 MUCL3 SMARCC2 SIGLEC8 NUTM2D SVEP1 ELL2 VCAN XDH PTPRN2 OR2A7 TP53BP2 ARHGEF1 UBE2A DIP2C HNRNPK GRM1 ALOX12B KCNT2 ATP13A4 CNOT1 TRIP11 SNTB1 PAM FAT1 IREB2 MGA NRDC LGMN FAT3 MYH2 ATP6V1H ST18 POLR3GL TFDP2 GYPB FBN1
